Paper: PMC10786720
Source: Rummagene, which extracts columns of genes from supplementary tables. Genes are given as human symbols even where the study used another organism, and not in the table's order.

Column: 41588_2023_1585_MOESM4_ESM.xlsx-Supplementary_Table_17-Unnamed_7
Caption: to their similarity to humans in multiple attributes such as anatomical structure, physiology and immunology**1**  Supplementary Tables 1–31
Genes (1323): DPY30, NECAB1, RHOU, OPLAH, MRPS24, FDFT1, CUEDC1, SLCO1A2, WHAMM, CAB39, TRAPPC9, ADAMTSL4, SLC22A16, ATP6V0D1, MICU3, INTS6, XPNPEP3, MACROH2A1, TMEM179B, SESN1, ETNPPL, UGGT1, NTPCR, CCDC62, BFAR, HIF1AN, NUP107, NUDT16, EIF2B4, GPX7, NEK4, METTL4, SEC22B, BLOC1S1, DUT, FAM20B, BPNT1, TVP23C, CDCA7L, OPA1, EXTL3, CA14, SIAE, TTLL4, S100A10, IMMT, MKKS, EEF2K, RAPGEF1, ANKRD10, MTARC2, CRABP1, PDCD5, PARN, PPARD, EAPP, DBNDD2, NUDT12, LSG1, MS4A10, PANK2, TPCN1, NMNAT3, ZBED5, MT4, POLR3D, ZNF577, UBE2D4, TCP11L2, PEX2, CLCC1, NDUFB2, JMJD1C, PLOD2, PSMA5, DUSP23, AOPEP, NDUFAF6, MME, RBM17, LSM5, TBCA, CDC16, USP30, IDE, QRSL1, PLEKHB1, RAB4A, LINS1, ZSCAN16, SKIC3, ATPSCKMT, PTER, CMSS1, SLC46A2, RNF123, XRCC5, CIB2, MIB2, ZNF274, PCDHB7, NVL, ZNF25, GBA1, LIX1L, MEGF8, TEAD4, GRM2, MAPKAPK3, PCCB, AIDA, ERCC6, RABEP1, MECOM, ESD, FAM149B1, RRP36, EPN1, SLC25A17, FGFR1OP2, LRP2, CCDC194, MRPL24, IYD, POLR2D, CD109, PLRG1, TCN2, RRM1, TSKU, NUDT17, CRYBB3, FAM8A1, KCNIP2, OXSM, SMIM8, COQ2, KCTD20, GNMT, CLCA4, EBAG9, ZNF569, DDAH1, GAB2, PPP6C, GRAMD1A, CTSB, GPX8, TSPAN14, COQ5, GPRC6A, DHX34, GLI4, GSTM3, ASAP3, PDE4DIP, DCAF13, SBF1, BSCL2, ENTPD4, H2BC5, ZFAND1, KAT14, MRPS18A, SMARCAL1, CDADC1, MYO7A, F2RL1, RIC3, APOE, USP18, PUSL1, SUCLG2, HPS6, METTL24, NAT10, TRAF4, COQ10A, ZFYVE28, PBXIP1, HINT3, ZBTB7A, PIP4K2B, NNT, ZC2HC1A, SNX9, MBTPS1, EMILIN1, NCOA4, LAMA1, OSGIN2, TRDN, SH3GLB1, TTC9C, RSPH3, C11orf65, TCAIM, CUTC, PWP1, ZNF175, RHOF, OSBPL6, RPS17, ST3GAL5, HCN1, USH1C, SYNRG, ASB15, CHD6, IFT20, DNAJB6, GPRC5C, ERMARD, FCN2, ELAC2, CEACAM20, CEBPG, CYP27A1, ASB10, ACTR1A, XTBD1, MAP6, DBT, RPAP3, FLII, OSER1, PPFIA3, MFN1, DHRS1, ANKRD34A, CYP2E1, SAR1B, ANO10, REELD1, GIPC2, RIPK2, EMP2, GPC1, SP110, AKIP1, EEF1AKMT4, CDC23, MGME1, CMBL, RGP1, ACO1, SCFD1, NXN, ELP6, PTRH2, CCDC106, GALNT15, GABRD, USP16, GJC3, RANGRF, LIMS2, SMCO1, HDHD5, ZFP90, SELENBP1, SCLY, THUMPD1, CEACAM16, GPR155, AKR1E2, MTRES1, ECE1, SERAC1, GBP2, CLIP3, PURG, AKR7A2, AP5S1, ECHS1, NFE2L1, TMBIM6, ARHGAP33, ZNF461, SYNPO, COX4I2, PRIMPOL, DYNLT1, PPME1, CCS, H2BC11, SYMPK, SPART, CAND2, CPNE2, HEATR1, SELENOM, AASDH, RHBDL2, TESK2, RHNO1, CALR3, PROCA1, ERGIC3, ABI3BP, ATIC, PLLP, IARS2, TUBA1B, ENO1, PPP1R3E, VPS50, NARF, SLC3A2, TACO1, RAC3, ASPH, HMGCS1, TOMM20, PPFIBP2, POLR2G, PSMD13, COG7, FANCD2, CYP4F8, CDKL3, PAIP1, COX11, FAM13B, CHCHD6, IZUMO4, RNF34, GPAA1, LRRC47, PAAF1, IDNK, TATDN1, FSAF1, AKR1A1, NAAA, TMCC1, TEX12, NUCB1, NCK2, DUSP12, POLR3H, NIFK, DMWD, DPT, CCDC12, IQGAP1, TMX2, PTK2, KIF17, BRK1, ACBD7, CCDC9B, PCM1, PON3, SLC22A4, EIF4G3, CKAP2, LARS1, FAAH, MED28, PRKRA, ZNF541, GMPR2, ZHX1-C8orf76, GPAT3, CA3, P4HA2, PRSS8, P2RX4, TMEM143, SNRNP35, SLC2A5, DDO, G3BP1, FAXC, MTIF2, EBPL, DHRS7B, MACROH2A2, GALP, OAS2, PGBD1, TEAD1, ZNHIT6, GEMIN6, TTLL12, ESS2, SCARA3, CD2AP, CNOT10, PDK1, CBFB, SYTL3, STK38, TAF7, DFFA, STAU1, APBB1, GPT, ULK1, SLC16A5, POGLUT1, MARK1, CCAR1, MRPL42, RGMB, CCDC158, PRKAG3, MUL1, MRPL16, TAOK1, NME6, MTERF1, ADAM33, URM1, ZC3HAV1L, IRAK3, RNF183, NUDT21, ANKRD39, LGALS8, RIMOC1, TXNDC15, SLC25A39, POLR1D, IFFO2, FRMD4B, PHKG1, SNX14, SLC33A2, PPP6R3, DTD2, M6PR, SPAST, BEST3, WDR12, GGA3, DCTN5, EIF3I, MEMO1, RNF17, SRRT, MTNAP1, ERCC2, ADSL, SCARB2, ALG14, ZNF250, VCP, FAM174A, CARD19, IRAK4, ZNF684, TMEM201, UBE2V1, ZNF662, MTX2, C4orf33, HSDL1, CCT6B, SPON1, OXNAD1, NUP133, CMTR1, TARS2, WDR36, VPS26A, GPATCH11, KCTD21, WDTC1, MTHFD1, MYOM3, HEMK2, PIGH, CDHR3, PDZD9, ASCC2, RAB3GAP2, UBFD1, FRAS1, NDUFA6, CBR4, ELP5, PEPD, DCP2, TBC1D23, HMCES, NSMCE1, SLC38A4, TFB1M, ABHD17C, RWDD3, PNRC2, MED4, ERAP2, NAPG, HORMAD1, LAMA4, PGGHG, MTSS1, HYKK, CLCA2, PRMT3, PCBP4, FMO2, ARSB, CBX1, YJU2B, NHLRC2, RFESD, BAZ1B, BRD8, MAP2K3, ORC3, ADAP1, MRPL22, MAPT, CCDC90B, QNG1, NWD1, LONRF2, COA4, TIMELESS, RPS9, SLC5A6, ARHGEF37, PALMD, RPL21, FBXL4, ZBTB48, SMIM19, SLC4A1AP, UHMK1, PAQR8, CYB5B, REEP5, MTERF3, NOP53, ACSM5, NUDT19, RPAP2, RETREG3, UCK1, CHD1L, NECAP2, NRIP3, SART3, ILRUN, ZNF622, PKP3, RFXANK, PRXL2B, C8orf82, ARHGEF10L, CCDC43, MOCS2, CDC25B, PACS1, RHOBTB3, ZNF672, THBS2, PLCD1, MSI2, POLB, CLP1, MMP15, AMHR2, MAP3K3, NUBPL, AMBN, WDR3, PRR13, POMP, PXMP2, PLAT, VPS41, UBXN4, ZNF473, SF3A1, SAYSD1, BTBD9, UNC50, RNF139, HOGA1, GFUS, ITPRID2, MTX3, RTRAF, CCT8, EIF3D, FASTKD5, APLP1, GEMIN7, PUS7, RAC1, ZNF614, PRR19, TATDN3, ASNS, MAVS, GULP1, BCCIP, WRN, DCAKD, RPN2, IHO1, GALNT11, SLC29A3, MMP24, BCL7B, NT5DC1, GATAD2B, ZBP1, BROX, RNF114, TMEM138, UQCR10, THNSL2, FBXO22, PGAM5, NAALADL1, HPF1, KLHL3, FRRS1, TIMM10, PHC2, TIMP4, RALB, ANKMY2, PIGL, FBH1, CCDC25, EYA3, GEMIN2, QTGAL, TUBGCP2, VRK3, TRIM44, NPNT, ZMYND10, TIMM23, NME7, ATP2C1, RTN4IP1, TOMM6, PRKDC, C15orf61, CSGALNACT2, SARS1, SPACA9, SAT2, TMEM40, REV1, SIRAL1, SLC9B2, SV2A, ERMP1, B2M, CPD, ARV1, LHPP, HSPG2, HTR4, FMO5, ENKUR, RDH16, B3GNT8, DIRAS1, DNAJC3, NABP2, ERAP1, SNX4, PRDX1, CHMP6, NTMT2, HOMER2, STRN3, ENHO, MRPL45, MFF, NIPAL3, TENT5C, ADGRG1, AURKB, GJA9, APTX, DTX2, BRD7, MMRN2, TPO, TOP3A, C5orf34, IL17B, LDHA, VAPA, TSLIG3A, IL4R, KTN1, PSAP, GJA8, B4GALT3, MON1A, H6PD, SCCPDH, DTNA, SAR1A, ERG28, SGSM1, CTSH, NIP7, ALDH7A1, CXCL12, DUS1L, RAB40B, MRPL10, PPIC, URB2, LTN1, ZWILCH, NCSTN, HSD17B6, HACL1, MOSMO, FAM216A, PDSS2, GLYATL2, ABTB1, CLDN15, SMU1, NSUN6, NOC2L, GLMN, EARS2, CCDC102A, TXNDC12, SWT1, STAT6, LSR, GGA2, ALDH4A1, FNTA, MTG1, SLC6A2, PAM, TMEM51, PECR, GFRA2, TEX2, PAF1, RASSF10, SAE1, PRKCG, DDRGK1, DHPS, UBOX5, METTL6, SPIC, NOPCHAP1, CGRRF1, FGB, P2RX1, FASTK, C7orf25, TTC4, PRADC1, CYB561A3, CYCS, RPP38, PDXDC1, NMNAT1, POLR1E, HEPACAM2, CALHM2, SHLD2, C6orf163, BEND3, PSPH, RBM22, ZNF596, RPIA, SLIT1, MIER1, PNRC1, PSMD5, KIF3B, GATM, PREP, TXNRD1, PSMB10, PDIK1L, CATIP, CCL26, FSD1L, NELFCD, TSPAN15, LZIC, LRRC20, TTC38, SH3RF2, UBE4B, GPX1, CISD3, BST2, ASPSCR1, RBCK1, UQCC5, LRCH3, PRRG2, ANAPC15, PDZRN3, CCNY, OBSCN, IFT46, FECH, LUZP1, DCUN1D2, HACD1, SMIM7, DTWD1, EMG1, OAZ3, KIF13A, RBM14, LRIT3, ELMOD3, TRIM4, ARHGEF33, AIFM2, SLC26A7, DCPS, IVD, KIF3C, CDC42EP2, SCAF1, VPS39, PSENEN, NUTF2, ZNF232, ANKRD34B, PYCR3, TMEM208, GALE, PPP1R12C, GGH, HUS1, ZSCAN9, MVK, SAMHD1, ZFAND6, POGLUT3, DIAPH1, RAB19, CFAP20, GADL1, TMEM223, HDHD2, ALOX12B, SCRN2, PECAM1, GSN, MKRN2, RRAGD, DECR1, CLN6, DERL2, EPS8L3, NUDT13, SLC66A1, KHK, CYP4V2, HSCB, GPR157, SLC46A1, PNPO, DGKE, EFEMP2, MAP3K20, SFRP1, HDAC3, STAMBPL1, RNF223, FAM53B, SNRPA, PSME3IP1, MRPL27, TSPOAP1, NME1, BAIAP2, ZFAND2A, SGPL1, FGD5, COX7C, ZDHHC14, CD151, METTL8, TRPC4AP, SLC25A27, AGFG1, DNAJB12, TEX264, KBTBD12, TSTD2, NFE2L3, SUPV3L1, SHARPIN, NKIRAS1, NFX1, CWF19L1, NDUFB8, ADISSP, CAVIN3, KCNK7, ODF2L, SMC2, SDCBP2, EHBP1L1, TXLNB, UBL5, ACOT13, C3orf80, PARK7, GLB1, TSLIG1, ARL9, OAS1, ITGB1BP1, RAB10, ECM1, CACNA2D2, EIF4A2, TUFT1, ADCY3, RAF1, RTCA, UCHL5, CHRNA6, FITM1, CP, AP3M2, MRPL15, RNF14, EMC3, TBC1D20, KIF1B, PKP2, SLC9D1, SLC47A1, SIRT3, SHPRH, SUMF1, PTTG1IP, S100A2, KYAT3, ADSS2, PEBP4, DDB1, MGAT4A, CCDC112, ZNF543, S100PBP, TAX1BP1, MPC2, EPHX1, CAB39L, LAMTOR2, QDPR, PHYH, MED21, ABCC1, SELENOF, MTMR7, ZNF133, PLA2G10, ZNFX1, RASGRP3, TIMM22, ZNF12, COX15, VPS35L, NSRP1, RIGI, BAALC, GFOD2, RPH3A, RNLS, SLC26A3, KIAA1217, ZNF524, LRRC57, PBLD, TRIT1, BIN1, DHDH, KCTD19, MEIS3, ADIRF, ETV2, RPL28, UQCC1, ALG2, ERLEC1, CHST13, GRIA4, NLN, SLC25A19, MRPL13, NDUFB9, PREPL, GCNT3, MAPK12, ADARB1, TPGS2, STOX1, ZNF24, ATP5MC2, ACBD5, TEFM, ZNF784, XRRA1, SLC25A33, CNKSR1, SLC25A26, SDAD1, S100A4, DHX33, GAA, ATP5PF, GSTA4, BUD23, CIAO2B, GUCY2D, SLC68A1, TRAP1, SS18L2, HOXD8, R3HCC1, MGST2, DTYMK, OTOS, SSR1, CHGA, ALAD, DYRK2, FCGR1A, MICAL3, CFAP298, SEMA6C, TTC27, FH, PCMTD1, GRHPR, PPP1R1A, PLVAP, VMA12, L2HGDH, MYG1, PCED1A, ZNF146, CRPPA, CCDC125, CIAPIN1, SPC25, USP45, LEPROT, CCDC47, VPS36, TMEM69, MLXIP, CCDC167, SNAPC3, ZHX1, METTL5, COG1, TRIM23, UBXN8, GRK7, RPS6KA2, TAF11, TRPV4, MMADHC, BAG2, MARCKSL1, KAZALD1, TAS1R1, SEC31B, FHOD3, CSKMT, COMMD10, FTL, SLC39A14, DIXDC1, NASP, DPCD, EPHX2, CTSV, DYNLRB1, FBXW4, C18orf21, CIB1, WDR31, ZNF691, FBXL12, SSC4D, HPX, GAREM2, GTF2F2, HSD17B7, CNOT1, MTIF3, COL6A5, DNASE1, SNRK, ARPC4, DTX1, ADIPOR2, IFI44L, ZFP30, PGPEP1, TPRG1L, UBA5, DNAAF5, CHPT1, HMGXB3, D2HGDH, INO80C, SLC12A1, DESI1, FGD3, ADIG, TGFBR1, RBP7, LIN7B, CUTA, AP2A1, DDX1, CPLANE1, NGLY1, UROS, LAP3, CTBS, DDX11, STXBP3, RUVBL2, TNFRSF17, SDE2, SMPDL3A, RCN2, REEP4, DPH5, CES3, DNAAF10, FYCO1, GPX2, MSRB2, ACTR5, IFITM3, MCMDC2, AKT1S1, AVEN, PSMC5, LYRM1, ACBD4, SLC35G2, EPAS1, SEPTIN2, PCBD1, PAPLN, CILK1, HIGD1A, TRAPPC12, RAD1, CD2BP2, CLTA, LTAP1, SLC35F1, PEX14, MRPS21, MYOF, RPS16, EXOSC7, ING5, LRP12, AQP3, ATE1, MFN2, SCN1B, RPL31, NCOR2, TXNL4A, RAB11B, PIH1D1, AKAP6, CAMK2A, NEB, SCRN3, SLC26A6, TANGO6, B4GALT1, FAH, METTL22, ZFAND3, KEAP1, NUP54, KANK1, MRPS23, KCNJ11, DYNC2LI1, RPAIN, ACTMAP, ZNF396, FAM174B, SNX3, RAD9B, RPL35, VPS37A, ZNF786, ANAPC5, PDRG1, COPG1, FAM114A2, NFE2L2, SMTN, ZP2, CHTOP, CALML4, PGAP4, DHX30, PINK1, ANAPC13, DDX50, OPTN, PPP1R14A, NRIP1, EYA4, TRMT2A, TOPAZ1, MRPL51, MTHFSD, E2F6, TBC1D8, CENATAC, AKAP11, ZNF792, LDAF1, RINT1, PKP4, BICDL1, MTRFR, PRKACB, SHMT1, RETSAT, TRDMT1, USP4, ZBTB47, VPS16, PPCS, GTSE1, AZI2, ZNF629, FAM151B, KLHL41, PROS1, PAFAH1B3, TMEM63A, EMC2, CNIH1, PRDM4, MYPN, SEC61A1, MMACHC, GCDH, COMMD9, CNTROB, IFT22, GTF3A, PLEKHB2, TDP2, ZNF251, PIK3C3, BCAT2, TXNRD3, SERINC5, CIT, RBPJ, ACSM4, TBC1D7, MRPS10, PEX7, DRC10, CRAT, ZNF667, DMAC2, SSX2IP, RPL10A, NEK8, TTLL1, TNNT3, DVL1, HFM1, FASTKD4, ACAD9, GORASP1, CHST10, AIMP2, RPL22, CASP9, DUSP29, TMEM181, YIPF2, ITGA7, SLC25A24, ADGRF5, POLR2I, FAM120B, MAPRE3, ACP4, LTBP4, CMC1, RPGRIP1, SLC5A4, UBAP1, RPL38, MRPS9

Column: 41588_2023_1585_MOESM4_ESM.xlsx-Supplementary_Table_26-Unnamed_1
Caption: to their similarity to humans in multiple attributes such as anatomical structure, physiology and immunology**1**  Supplementary Tables 1–31
Genes (93): ADAMTS7, CD207, SDF4, HNRNPH3, NDUFS8, BLMH, FANCI, SS18L2, ACAD10, ESPN, STIP1, SMIM8, KCTD10, VPS36, NGEF, NOL9, KIF1C, CHAD, FHOD1, RNASEK, ZNF740, RSPH9, TARDBP, H2BC26, FBXL18, PRMT2IP, NDC1, CLCC1, SH3BP2, RNF5, HRH3, HVCN1, IKBKE, PTGR1, ALAS1, TMF1, PYGB, CASD1, RDH12, IFNAR2, RAB7B, GRAMD2B, ACVR1B, VIM, TFPI2, MMP15, AAGAB, MYCL, ERAP1, TOMM34, POFUT1, WARS1, DMGDH, DRG1, DYNLL2, CLN6, TM2D2, PIH1D2, COL2A1, SCARF2, KCNH3, NT5C2, TAF8, SEPTIN8, SLC25A25, HLA-DQB1, HCRTR1, TCP11, APBB3, GLB1, ARMC12, URGCP, FBXO22, HOXD10, RGL2, SPHK1, ANPEP, ASAP3, AP3M2, PSTPIP1, ABCG4, TAS1R1, SRSF3, AP2A2, ACOT8, HDHD2, KCNAB1, UBL3, TRIM8, KDM2A, SGCG, ATP13A2, SSR1

Column: 41588_2023_1585_MOESM4_ESM.xlsx-Supplementary_Table_26-Unnamed_2
Caption: to their similarity to humans in multiple attributes such as anatomical structure, physiology and immunology**1**  Supplementary Tables 1–31
Genes (93): KCNH3, HRH3, KDM2A, H2BC26, TFPI2, AP3M2, SS18L2, TRIM8, ABCG4, RAB7B, RNASEK, HVCN1, SH3BP2, SDF4, NPEPL1, ASAP3, SGCG, PRMT2IP, FHOD1, VPS36, RSPH9, SCARF2, ATP13A2, PSTPIP1, BLMH, PIH1D2, HLA-DQB1, ZNF740, SRSF3, KCNAB1, IKBKE, VIM, HNRNPH3, ARMC12, RDH12, ACAD10, ACVR1B, NT5C2, MYCL, DRG1, KIF1C, IFNAR2, CLN6, TARDBP, ALAS1, AAGAB, SSR1, TMF1, TAF8, CLCC1, TAS1R1, TCP11, STIP1, HDHD2, FBXO22, GLB1, CD207, CASD1, APBB3, KCTD10, ESPN, GRAMD2B, NDUFS8, FBXL18, TOMM34, SPHK1, NDC1, CHAD, FANCI, URGCP, COL2A1, MMP15, PTGR1, RNF5, NOL9, AP2A2, PYGB, WARS1, UBL3, SLC25A25, DMGDH, NGEF, HOXD10, ERAP1, RGL2, ADAMTS7, DYNLL2, ACOT8, TM2D2, POFUT1, SMIM8, ANPEP, HCRTR1

Column: 41588_2023_1585_MOESM4_ESM.xlsx-Supplementary_Table_31-Unnamed_7
Caption: to their similarity to humans in multiple attributes such as anatomical structure, physiology and immunology**1**  Supplementary Tables 1–31
Genes (5): RNF5, ACOT4, SRP19, IST1, TMEM129
